Paper: PMC5966538
Source: Rummagene, which extracts columns of genes from supplementary tables. Genes are given as human symbols even where the study used another organism, and not in the table's order.

Column: fonc-08-00166.nxml--Gene_symbol
Caption: using a Taqman® gene expression assay (Applied Biosystems) and the primers listed in Table **2**  List of Taqman® gene expression primersE-cadherinN-cadherinVimentinSNAI1TWIST1SOX2OCT4NANOGKLF4SCA-1VEGFACCDN1BCL-2BAXBIRC5GAPDH
Genes (11): BAX, BIRC5, CASP3, GAPDH, KLF4, NANOG, POU5F1, SNAI1, SOX2, TWIST1, VEGFA
